Gene lists read by software from the paper's tables and supplementary files (Rummagene). Names were converted to human gene symbols, whatever the organism studied; row order is not kept.

Genes (8): UBE2E1, NUP214, IPO13, NUP188, HDAC1, KPNB1, RAB25, SPINT1
Column: v1.xml-Table_1-DAVIDSymbol

Paper: PMC10123538
